Gene lists read by software from the paper's tables and supplementary files (Rummagene). Names were converted to human gene symbols, whatever the organism studied; row order is not kept.

Genes (198): TNK1, ADH1C, DCDC2B, ANKRD13D, PPP1R15B, CLNK, GLB1L3, CNGB3, CIB3, TOGARAM2, CCNDBP1, MARVELD3, SLC28A3, EGFL8, POPDC1, CYP3A4, OTX1, KBTBD3, MAMLD1, SUPT3H, APOL2, SHISA9, TACR2, PPT2, ACP5, ACAA2, SOX1, WNK3, GARIN2, NKAPD1, SEMA3E, SNX27, SLC35A2, FEZF1, STAB2, GLUL, PLEKHO1, HMOX2, KLK12, BLTP3B, SLC1A7, RPL39, SLCO2B1, NMRK2, RPS5, MMD2, FGF1, SLC1A6, KCNJ3, TWF2, NR1H3, IL12B, ASB4, AQP6, FREM1, MMEL1, OAZ1, SLC14A2, DIRAS2, CR1L, SUGT1, SSTR2, TIE1, NSA2, RASGRP2, ZBTB49, ADAP2, GNG3, D2HGDH, CFAP54, PEX6, TCL1A, UCP1, FGF19, CLEC1B, DNAJC4, HBG2, LIPG, ETHE1, HIVEP2, ENY2, EIF1, KLRC1, RPS27, MDH1, SPATA21, DUS2, UBQLN2, LRRN1, OTULINL, NR2E1, SMYD1, C1QA, SLC18A1, LRRC46, ING4, SP6, TMCO6, BRAT1, SLC22A2, SVOP, ZMAT4, SRI, SSU72, UPK1B, TSPAN15, PXMP4, PCNX2, SDK2, SHFL, MYOM1, USP45, TPD52L2, XIRP1, PTGDR, CRYBB3, IDO1, GCM1, FRMD5, ST8SIA3, CEL, RB1, DACH2, ECH1, DLL1, CLCC1, ADCY9, SYNE4, PLCH2, MPPED1, SCN11A, ATP13A4, LRRC39, GUCY2C, RBM6, API5, AP5S1, RAB29, CALB1, ALDH3A1, MCHR1, HEBP1, ALB, TTLL9, BARX1, CHRNA9, LONP2, ADAM22, GLRX3, FGFR4, LYPD8, ATP6V1F, NAV3, BCO2, RIMBP2, VTN, ATP5IF1, COX15, SPINK4, SSTR5, SHROOM1, SRP14, TMEM242, CETN2, DNM2, WASHC3, KRT4, SON, PLEKHG5, ANP32A, SLC22A13, SPEG, HNRNPUL1, ZSCAN10, TAOK3, SCRT2, XRN2, BFSP1, SEMA4B, MTMR6, SCGN, APC2, RIBC2, GGT5, PTPN5, ZNF202, LRRC19, F7, TBX20, PSMA1, SLC37A2, ASB16, FBXO32, PAQR6, CAPZA1, HAND2, DSC3, PHAX
Column: mmc2.xlsx-S6-TableS6_The_details_genes_of_29_different_expression_immune_related_pathways_for_liver_metastasis_by_the_RNA-seq_data

Genes (121): CNTNAP4, NPPA, VPREB1, PKP1, FAM221B, MRGPRD, SACK1C, ADAM12, NEDD9, TTC24, PDCD2, SNX29, DOLK, ZFP41, ABCB11, MAPK13, NPAS2, POU3F2, KLHL34, CHRM1, MBD3L1, GPR101, PWWP2A, CHRNA4, THSD4, OLIG1, SLURP1, MAP3K7CL, SLC24A1, HYDIN, TMEM207, CNR2, LBX1, FZD6, MALL, SNPH, CXorf49B, EPHA6, C4orf17, SCN2B, CHML, PIWIL4, METTL23, TDO2, MESP2, CTU1, TAF7L, H2AB1, SASH3, CITED1, ENKUR, OCLN, MYH7, GJD3, SSC5D, SLCO4A1, SLC6A16, SHISAL2B, MLXIPL, IRX2, SYNGR4, IGSF11, HNRNPH3, TMEM212, CHRNA10, SETBP1, GALR1, ABCC2, CREBL2, PANX2, KRT18, MAFA, GRID2IP, CIMIP7, CCDC117, LRMDA, TIPE2, HOXA13, IL17F, RIMBP2, PROC, ANKRD33B, TMEM121, C20orf173, ISL2, EEF1G, C8A, KRTAP7-1, RIMS2, MAPK12, CCDC190, ASGR2, CACNA1A, COA4, MS4A12, CDHR2, EXOC8, NPFFR1, TACR3, FMR1NB, LRRC3B, CDH18, FBP2, MYH15, GCK, FXYD2, HRH4, CPNE4, SEBOX, VGLL1, KCNV1, EEF1A2, HSPA4, PROCA1, NGB, AIPL1, PSORS1C2, FERMT1, SETD4, EPHB6, CLDN25
Column: mmc2.xlsx-S6-Unnamed_1

Genes (162): SF1, KRTAP4-1, FAM227B, AICDA, TLDC2, DACH2, SIGLEC15, KCNC2, MAN2B2, TTC27, DNAJC5G, TGFB1I1, PRPS2, MFSD8, G6PC1, SERP2, CA10, KRT19, SLCO1C1, FAM167A, DCAF1, FHIP2A, RXRG, BOD1, ATF6, RHBDL1, AGXT, TMEM272, NSDHL, PAFAH1B1, C1QTNF12, PGGHG, ELP4, KAT5, PSG5, HOXC9, SYCP2L, ZNF490, YME1L1, PRKAB2, RTN4RL2, IARS1, RILPL1, COXFA4L2, TRPC3, GCKR, TMEM132D, COX20, ZNF318, LRP8, WDR35, CDS2, PLA2R1, SCAF11, GATA4, C11orf71, ITGA2, CPD, NXPE3, INSC, SHB, LTF, CLDN8, INTS15, PLEKHH3, GRK3, MAML2, DLAT, NAALAD2, HAUS6, HMGN4, PCDHA3, HSD17B6, GMEB1, TNRC18, CDC6, CENPM, TIMD4, TFG, RIMS1, S100G, NPHS2, TAOK2, ANP32A, RNASEH2B, AOC2, ANKRD33, PLEKHB1, HSP90AA1, ZNF732, PMS1, C1RL, FNBP4, MADCAM1, CRIM1, E2F8, L1TD1, S100PBP, RAC1, SORBS2, NIPA2, DOK6, RHOJ, APPBP2, LAT2, MPPED2, FEN1, MXI1, AKR1C4, PRKACB, OPRK1, PAPSS1, OSBPL1A, SRR, USP19, B3GALT1, RSAD1, D2HGDH, KLRC4, GARIN6, NDC80, SNRNP27, GLS, SERPINA4, TOP1MT, ERF, NUDT16, NMU, VAT1L, BOD1L2, CYP2B6, BET1, DAZAP1, HAUS7, CENPI, ACYP2, ASB13, KIF18A, IFI27L1, HKDC1, TEX46, NEU2, GTF3C2, TRPM5, ATP2C2, BPNT2, SMG1, FOXH1, H1-5, CIAO1, ZFPL1, GALNTL5, HDGF, PDLIM3, SRSF2, RFLNA, SMLR1, PIEZO2, SLC12A1, ANKRD35, HECTD1, FCRLA
Column: mmc2.xlsx-S6-Unnamed_2

Genes (191): CYP4F3, IL5RA, MAGEA6, FAM163A, ALOXE3, E2F1, NR5A2, FFAR2, CT55, VGF, TREML2, CA4, SIGLEC8, LTB, IL9R, ADAM18, ZNF816, DUOX1, IL2RB, VCAM1, CEACAM3, SLC18A2, MAGEL2, MATN1, KATNBL1, RECK, PTGDR2, NECAB2, PSG6, MCF2L, TNFSF18, RLBP1, KRT35, PHC2, PHF7, GPLD1, MEFV, TJP1, NR0B2, ITGA2, CSN1S1, CALCA, LGI2, PYGM, PARD3, KCNA4, TDRD12, ZNF507, CLCN4, ALDOB, TAAR2, MAP2, RAB11FIP5, PROZ, CDH12, DPEP3, NPY4R, ZDHHC18, CRP, PNO1, HCN4, OPHN1, KIR2DL4, SLPI, ZNF552, TZMP1, MAK, PTPRJ, LAMP5, FRAS1, HSPB2, CXCR2, DEFA6, ANXA3, PCP4, DNAH3, SLITRK2, FGL1, HAO2, CEP72, USP10, ALX1, SLC22A17, MME, LHX6, KCNJ5, DAO, NPAS3, TENT5C, PRF1, POU2AF1, SCD5, KLRD1, CYP2B6, EFHC2, NOL4, PLOD2, CHP2, EPHB1, CIT, RUBCNL, INSL5, TNFRSF10C, AMBP, NLGN4X, ERCC6L, GRIK2, TFCP2L1, CPA2, LCT, KRT23, OR2W1, SERHL2, H3C10, CHST3, HOPX, CTTN, ETV1, CCNJL, ITIH5, KCNJ15, UBE2D4, ST7L, FOXM1, BCO1, CHRNA3, RIMS2, S100A7, RGN, CEACAM1, OGDHL, MAGEA3, KRT37, ADGRG3, PGPEP1, RGS4, MCTP2, LIFR, FOXA1, H1-2, ANGPTL7, SLC5A1, GAL, KIAA1614, GPATCH4, ANXA13, SNAP91, MAP1LC3C, SLC39A2, CCR3, RNF17, KITLG, SOX3, GFM1, COL4A3, DLC1, SERPINA6, SCARA3, SLC24A3, MAGEC2, LRRC1, ELAPOR1, MYO10, BACE2, HTN3, AQP2, CXCR1, GLRB, CLIC5, MID2, CD2, TMEM40, NRCAM, TCN1, BUB1, SLC49A3, TTC39A, MTAP, CBLN1, DDX4, CLC, CCR9, GPR63, CABP5, PRKD1, KIR3DL1, TUFT1, MANSC1, OVOL2, MYCBP, ADAM20
Column: mmc2.xlsx-S6-Unnamed_3

Genes (189): SCUBE2, UGGT1, MADCAM1, TRA2A, DDX31, ERC2, CXCL13, FCHO1, YJU2B, RBP4, MAGIX, CCR10, MCOLN1, SORT1, FOXA2, IFI27, MAP7D1, TMEFF1, EMSY, TNFRSF10D, TCN2, DCTN1, IMPG1, CBX2, TEKT2, FOSL1, PIK3R4, RNASEH2B, NYNRIN, ARHGAP11A, MGAT4C, STX10, ITIH5, ETNPPL, EPHX2, EHF, RNFT2, PSPH, ST6GALNAC2, CPNE6, PRSS2, ROBO1, NOP10, CPLANE1, ITFG1, REEP5, DDX41, TNS3, PADI1, BNC1, GSTT4, WDR43, SLPI, MYOG, EIF2B1, ABCF2, DNM1, SEMA6B, GUCY2F, PIGH, ORC5, IQCC, OSBPL7, TCP11, BTNL3, GPRASP3, FETUB, TLE5, FLI1, SLC39A4, BRIX1, GON4L, CFAP43, CLDN14, CSTF1, DNASE1L1, IGFBP1, SORBS3, MTMR10, H2BC9, REG1A, CABIN1, SNRNP40, PSEN2, FRMD8, PIP, TNPO2, CDC50B, PSG4, C1QBP, TMEM144, PLEK2, CLSPN, TEF, L1CAM, WWC1, SLC9A1, MICA, FLT4, CD55, BTBD3, GJB4, GPS1, TLR8, ADISSP, PCCB, NUDT6, SYT1, SLC22A4, DCSTAMP, GNGT1, DHX34, POLR3D, UTP14A, IDH3G, TP53TG5, PPP3CC, ISL1, TRPC5, MRPS15, KIF1B, SERPING1, CD68, KCNJ16, RAB11A, SNN, SIGLEC15, SEMA7A, NNT, KIAA0408, NPVF, PAPOLB, CELF3, NDUFAF4, SECISBP2, EYA4, PDCD6, ARMC1, USP2, THRAP3, SH3BP4, ROPN1B, PRM2, CCDC106, AXL, SPATA6L, SI, EFS, BRME1, KHDC1L, APOF, ACYP2, FKBP1A, ITIH3, PTPRH, GRHL2, AHSG, OR12D2, ZSCAN9, BET1, RGS12, FABP6, CRB1, PSIP1, EIF3J, MDK, ZFP69B, PRSS8, ALOX15B, EPYC, PTDSS2, NDNF, CLEC1B, NSUN3, DSE, GTF3A, MAP3K13, TFAP4, NUBP1, DNAAF8, SPHK2, SLC29A2, PABPN1, CNGB3, ZNF804A, C2, LRFN3, SLC7A6, CEMP1
Column: mmc2.xlsx-S6-Unnamed_4

Genes (197): BPIFA1, COMMD10, CPVL, CBLN4, MRPL9, PAPOLB, ASXL2, TMT1B, ARHGEF2, KRT12, PAX5, BAZ2B, SERPIND1, CADPS, TPGS2, LRRC49, ZNF532, STEAP2, PAH, APOC3, POM121L12, PPY, CTRB2, SSR1, KNOP1, MGLL, FGF2, ANKDD1B, STPG3, TNS1, LATS2, CXorf49B, TAF3, PDZRN4, MIMS2, PLA2G2F, OR4E2, RAB6B, NODAL, UNC45A, LCLAT1, GTF2A1L, SPTLC1, IL9, TVP23B, ATP6V1G1, CYP2F1, RHOF, TMEM52, PCMTD2, MMP12, PLA2G4D, CASD1, GALNTL5, VN1R5, MRE11, TOMM22, DSE, SLC25A48, LRFN2, SPINK1, B2M, KLF17, NPLOC4, CFAP97D1, RAPGEF4, CNRIP1, KCNK12, PNLIPRP2, GK5, PIGH, MLC1, LGALS2, TAS1R3, UGT2B10, FGF21, BMP10, TOMM20L, KHDRBS2, IL1RAPL2, LZTFL1, ARHGAP21, FAM221A, SPATA19, PPP1R7, PXT1, ZNF644, CYP11B1, LAMC2, NRGN, TSSK6, CCDC191, KRTAP17-1, FMO3, CNGA1, ELOVL3, GSTM1, ANKRD52, UBD, CLDN19, LETMD1, LRIT1, KRT26, RSPH6A, PIGR, CYP24A1, PPP1R42, RNF150, PROB1, GHRH, CLDN9, MARVELD2, LRP2BP, HRH4, CRYGS, RNF133, NLRP4, ACTL9, PDYN, PLPP5, GPR101, C18orf54, PRSS56, CWF19L2, ANO9, SLC5A9, IL27RA, PJA1, AGGF1, KCNC1, OVOL2, ZBTB37, CER1, PLEKHG6, H2BC13, TSPO2, ESD, UBE2D3, NGB, LIX1, APEX1, UNC13A, ZFP62, SSBP1, ERICH2, ACBD5, ADNP, RGL1, RIPK4, CAPN11, BLOC1S6, TRPC6, ZNF385B, GCA, DMRT1, OR11H4, CPEB4, CDCA7L, REG4, BECN1, ACBD7, ADM2, C1orf210, ZIC4, SRRD, DOCK11, SLC25A36, TBX5, CDHR3, SSTR5, SPMAP2L, TMED6, KCNH1, ZNF597, NKPD1, PSAP, SMIM7, PLG, ATP6V0D2, TEKT5, SPCS1, CADM3, TTC21A, SMR3A, SLC22A16, PPIL6, EPPIN, CCNY, PRDX1, ANKRD34B, VGF, RTN4, ADAMDEC1, MBTPS2, PDE11A, ATF2, HCRTR2
Column: mmc2.xlsx-S6-Unnamed_5

Genes (152): FBXL18, LRRTM1, SHMT1, CUZD1, DYNLT2, HSPB6, KSR2, PPP2R3A, C17orf100, ASXL3, DAP3, PLA1A, PNPLA5, ZNF747, HIF3A, CDSN, TMEM98, GRPR, DMAC1, RPF2, H4C1, WDR87, PGBD5, MOBP, SMTNL2, ADAD1, ISX, CCL11, CCHCR1, PTPRB, CLIP3, ZIM2, GABRA3, APOH, GALNT14, PRR36, ABCA4, CPN2, CNTNAP1, PRIM1, PNPLA4, ANKUB1, CXCL12, ST8SIA3, AIFM2, PRR23E, REG1B, C6orf163, NR2E1, VN1R1, C5orf46, ZNF135, ACADS, SV2C, UCP1, PCDHAC2, EPOR, RSPH14, OPTC, SEC61G, MAP3K15, CFAP157, FBXO16, PTGIS, POU2AF3, SYT13, SYT2, EFCAB5, GRM5, THOC6, LRRN2, NXPE4, CHRND, SRCIN1, NSG2, ACP5, CYP3A7, CFAP70, ITGA10, GRIA4, ERH, PRDM16, GPR137, ANKRD22, SLC5A4, PCDHGA3, CNTNAP4, NYNRIN, CHRNA3, CCL20, GTF2H5, MAT1A, CFAP74, MCM3, VN1R4, LGALS14, PTH2, REDIC1, TMEM79, ZKSCAN3, MIP, PLA2G10, NLGN3, MAP3K9, RANBP17, CDT1, PUS7L, LIN9, CDYL2, HTR1D, C20orf203, ZNF491, SLC17A1, SMIM30, OR52A1, GRIK3, C12orf60, GJA5, SLC34A3, GAB4, KCNK17, PRRX1, PIRT, CELA3A, FAM78B, TMEM106C, ZNF175, TBCA, STT3A, PPARG, PPP1R2C, FSHR, PAX9, KRTAP9-8, CHRM1, RPL3L, NCOR2, LDHAL6A, CLDN19, KCNJ11, MCHR2, MNX1, HACL2, LRRC52, FGF6, METTL27, VBP1, ASMT, NLRP14, A4GNT, METTL5, ZACN
Column: mmc2.xlsx-S6-Unnamed_6

Genes (116): HSPB3, NOSTRIN, GABRR2, TTC36, CC2D2B, MCTP1, PLXNA4, PPP1R27, PPFIBP2, TDO2, ENAH, SPOCD1, ARVCF, FRMD7, SPAG17, FRMPD4, DRC11, B3GALNT1, KIRREL2, CYP7B1, GNG3, AURKA, NUDT12, CES5A, ACTL6B, MASTL, NICN1, GRP, PELI2, ADARB2, SLC16A10, LRRC8B, ANO1, SUPT3H, ITIH2, BATF2, SGPP2, RBMS3, GH1, CRACR2B, PON3, CSNK1G1, CNIH2, NRAS, KLHL32, RASSF9, PILRA, SYT8, CER1, CHMP4C, NR2E3, IGF2BP3, NKX2-6, NFIB, FAM170A, PRUNE2, SLC7A2, CASKIN1, PDYN, RAG2, AQP6, CYP11B1, PAX2, H2BC21, ZCCHC12, GDF15, PAMR1, FAM117A, IFNL2, KDM5C, KCNK18, LHX6, DUSP3, TCF7L1, TMEM201, SPAG16, STK35, GLRA3, MUC16, AKR1D1, FUT4, LHFPL5, ZIK1, SOX21, SPTLC3, PON1, IL17D, ALDH3A1, GRHL2, KCNA1, SLCO1C1, CSPG5, ALPG, LRRC52, LTK, TRPV3, CC2D2A, PCDH8, SMR3A, NRXN2, FBLL1, SOHLH1, TBC1D2, MFAP3L, TCAF2, GLI1, MS4A1, MAFG, SLC25A48, VSX2, RESP18, TCTN2, MAPK7, PHYHD1, STXBP1, HCRTR2
Column: mmc2.xlsx-S6-Unnamed_7

Genes (200): PNISR, FBXO17, LIMD2, PPIA, GPBP1L1, AEBP2, TMEM217, NRP1, C9orf152, CTLA4, PTGS1, CASS4, CELA1, CTTNBP2, DEFB119, PPP1R12A, TAGLN, GAREM1, HSD17B2, SOX11, CRYM, RASL11A, LRIT1, SUSD2, CASP7, HAO1, CNKSR1, COL25A1, MEGF8, POLR3A, STAG3, TASOR, GNAQ, CLPX, MED14, CAPN12, ANKRD63, KIF26A, TUFT1, BRD8, HMOX2, RTP3, IGSF9B, CDH1, GRHL3, GALNT9, RGS16, CLIP4, STARD4, EVA1C, SUZ12, WAPL, TOX2, VCAN, TCAP, ITIH2, FBXW9, TFAP2C, GP1BA, CRACD, CSTF2, CD226, DNAJC11, ZNF280B, PIP5K1A, CRABP1, KLF11, SIN3A, HRG, ELF2, LMCD1, SALL4, CCNJL, AVIL, RIMBP2, FOXL1, PKP3, LRRTM2, LRRC2, DLG5, DMKN, HNRNPH1, TSPAN18, TGIF2LX, ICAM5, PPM1N, EARS2, RC3H2, TUBB, CORO6, MNX1, CD93, WDR18, UBE2D1, SAMD12, RPS9, TPM3, LDHAL6B, MAPRE2, SACK1G, COA5, STMN2, CHL1, CXCL17, IGHMBP2, USP49, FAM120C, TTBK1, CFAP45, TSKS, CELA2A, BEST2, RHOT1, PSMD11, ESPN, TBX4, LZTS2, PGBDF, BANF2, GRIP2, SCN4A, BEND7, PDCD4, IGFBP4, DEPP1, ZNF451, DNAH5, RCL1, SLC1A1, NBEA, IKZF2, HSPB3, PFKFB4, XKR6, SMCO2, NLRP14, RCHY1, GPR17, CPB1, C5orf15, WBP2NL, ASH2L, LRRC10B, IRAK3, IRX6, TM9SF3, ARSI, LRRIQ4, NINJ2, ZBTB12, STK36, NUDT4, PTP4A2, XRN2, TWIST2, CCL22, TNS1, SPTB, SPTBN4, NPC1L1, SLC25A17, NANOS1, PITX3, CCDC71, AMER3, GNG4, ANKRD49, SERPINE1, IGSF3, SYTL3, PPP1R13L, CATSPERZ, SENP2, FAM107B, CASP14, KCNK1, RORB, PHETA2, CSF1, FGA, MYL9, SLC6A19, LRPPRC, MUC13, AADAT, COL22A1, RILPL2, SOX13, IL2RG, PELI2, TGM5, GOLGA4, SLF2, LMNTD2, ZC2HC1B, EPHB2, CDK12, CCAR1, SRSF11, HNRNPU
Column: mmc2.xlsx-S6-Unnamed_8

Genes (199): PCYOX1L, NMUR2, HYKK, TEX26, PPIL1, FSHR, MAD2L1, KLF14, SLC38A3, SHISAL2B, TMEM106C, KDR, SPC24, WBP4, LHX4, TBX21, PRKAR2A, PMVK, MGME1, DNMT1, TKFC, IFT43, OIP5, F8A1, TMEM160, CASKIN1, STARD10, ERICH3, KHSRP, STIL, CCDC3, KBTBD13, KIF22, GGN, PM20D1, POLE, SUPT3H, LITAF, NRP2, PLEKHA2, E2F8, SKA2, EDA, FSTL4, FIRRM, HPD, CCDC184, MINDY4, EME1, NRIP3, FADS1, ACSF3, CTTNBP2, TXLNB, CCN1, CXCL17, GMPR2, KHDRBS2, GPA33, TMEM183A, NUDT2, PRKCSH, CENPT, EFNA4, LOXL2, RBPJL, LRFN1, HOXD8, CLMN, CA5A, LOXL4, OLFML2A, SNRNP27, MAOA, SRSF9, PAX3, GGT5, PAPSS2, MRE11, TPGS1, CEP89, ALPI, SDS, CXCL13, DMPK, FAM181A, RENBP, NDUFS2, KCNC1, DSC2, HEPHL1, TKT, CTNND1, PCGF2, LTK, TMEM74B, CDCA5, FADS2, NCAPG2, KIF24, YWHAE, TSPAN2, MLEC, DBI, NUP133, MYDGF, GPR173, NSG1, SHBG, MASP2, TIMP3, LYZL4, AMIGO2, NEUROG3, MRPL20, UBE2M, CACNB3, DNAJB8, ANK1, CAMK2A, MLXIPL, POLK, HS3ST6, LYPLAL1, FBXO2, MAP7D1, LCE2B, ARPC1B, FZD6, SNX25, SHMT2, FAM78B, NEK2, TOMM40, HTR2B, FBXW8, PILRB, GP6, SRGAP3, RRM1, SSX2IP, ARHGAP11A, GSTT2, DHCR7, KIF11, CACNA1S, CCNE1, CDC20, PIK3R6, PRRT4, TAFA5, HRAS, BCL2L14, TOP2A, IFITM2, PML, TMEM67, VSTM2B, ASF1B, TONSL, PAQR5, RACGAP1, PRKD1, MRPL54, KCNK13, CCR6, NTNG1, DHFR, SLC4A11, PRR27, SESTD1, KYAT3, GINS2, EXTL2, KNTC1, SKA3, ATF5, MIS18BP1, CLSTN3, GSTT1, KDELR2, ESPL1, CCDC83, ETV4, A1CF, SLC16A14, SDF2L1, NELFE, UNC119B, APOLD1, ARFIP1, MAPK3, SLAMF9, SLC22A14, MLC1, TFRC, PRIM1, CBX6, ADAMTS12
Column: mmc2.xlsx-S6-Unnamed_9

Genes (199): SASS6, BORCS5, RETSAT, PTPA, SAP130, SOD1, YIPF4, RAB3IL1, FIRRM, UNC45A, ZMAT2, SLURP1, SNRNP25, DISP2, MYL4, CCR5, SLC43A3, RBMS2, RFTN1, SRPX2, CIAO1, TRIO, NUP43, LMLN, B4GALT2, PRR11, MEMO1, METTL27, CYP4F2, DRC3, TCHP, NSG2, CP, FBXW4, PRDX4, CYP8B1, SPTSSB, EGR3, SLC4A1, BCLAF1, OGDH, SGSM3, KCNG4, LIX1L, ANLN, POLD3, FBXO45, TCIM, EEF1E1, SLAMF6, TRIL, PCSK6, RPL3, MAP3K1, BCKDK, CENPE, SH3YL1, LOXL3, KRTAP26-1, ESF1, SACK1F, DDX59, PGRMC2, NUDC, OLA1, SLC35D1, GHRHR, UBOX5, SLC22A13, YTHDF2, OSBPL3, TMEM60, FAM169A, LUC7L3, CMA1, RNF123, KIF4A, DRG1, PIP5K1B, FAM227B, NUP155, LSM12, WIPI2, PPP1R1A, SMYD4, APOBEC2, TMEM125, ABCA3, GUCY1A2, GAL3ST4, STRA8, WRAP53, CTNND1, RNF39, ZFR2, CDK1, RNMT, ME3, NME7, TERT, PTAR1, OR5D18, PPP3CB, ZPBP2, CUL9, FLRT2, GOLT1A, LGI3, C1orf174, UBE2S, ASPHD1, ZNRD2, POLR1C, CYB5D2, CDIN1, NASP, KCNK5, CPA1, SETDB2, TLK1, LRRC56, SKA3, KDM5D, PSMD12, OR2S2, YBX3, NMU, NAA80, PAX6, DGCR8, RHBDF1, FNIP2, KRT8, VANGL2, TSSK3, SAAL1, STRBP, GSTCD, AMMECR1, RENBP, VAX1, DNM1, PRNP, PRELID3A, CCNA2, NUP50, LUC7L, DCAF10, HSPBAP1, CYB5R3, RBM48, FOXL1, CBX5, TNFRSF11B, CD5, SLC22A14, BMPR1B, RTTN, GRIA4, DHX32, SMPD4, LIPF, RPS7, SLC25A42, C2CD3, ZFPM2, NARS2, CAB39L, CFB, MARCHF5, MSS51, CUL4A, HRG, SPINK4, TRAK2, TTC28, PPP1R3C, TNK1, FAM133B, CCL28, DEK, UQCR10, ARVCF, EPN3, NECAP2, GAD1, TGIF1, WDR7, RPAP2, ACBD4, ELF4, HERC6, MOB2, TUBG2, EIF2B3, GPHRB, NUP35, DDHD1, DDX24
Column: mmc2.xlsx-S6-Unnamed_10

Genes (191): SMIM14, ZKSCAN3, NGRN, DNAJC13, COPB2, ACTN2, KRT2, BLM, PUM1, ACTR1B, ACD, UBE2C, DUSP22, GCLM, THOC7, KIF1B, AKAP8, HERC1, SPECC1L, SPATA2L, NR3C2, CYBRD1, YWHAH, RAB3IL1, SNX4, ARG1, TRMT2B, MUS81, CEP85, RCAN3, DHDDS, DNAJC7, TIMM8B, SLC12A2, UBE2N, CTNNBL1, NKIRAS2, MUSK, CCN5, ZNHIT3, TYRO3, THADA, ATP5F1E, ANXA5, CBX1, SLAMF7, IFT46, VAC14, FAM117A, GLOD4, CYP26A1, SPON1, PCDHGB5, PSMA1, SLC38A3, STARD3, MED9, SAV1, EIF4G3, COMMD4, CCRL2, CD59, RIN1, BNC2, EXO5, PPP3CB, RBM42, NUDT21, GSC2, TRIM28, ZNF239, SNRNP27, WNT11, GPR12, RPL6, VPS51, PER2, CTSF, CCL18, ZNF440, TTBK2, ZDHHC14, TMED2, UCHL5, ATP6V1G2, WRAP73, PRKAA1, MT1G, ASL, TPST2, DNAJA4, HJURP, RPL10, HRH1, CSF2, AOPEP, KLF13, ZNF205, CD22, PRSS12, CLDN10, CASP10, TUBB3, MGLL, PLPP3, LAMA5, ACVR1, NFATC2IP, DNAJC1, POP4, LSS, SGK2, HAND1, RDH11, LRRK1, FAM114A1, TRNAU1AP, RPL39, PLEKHB2, PORCN, ITPR1, MED13, OCEL1, KLF1, ZNF592, SEMA4D, LTA4H, THAP7, CFB, FAT1, LRRC8E, TUBGCP4, IL12B, DNAJB2, H3C6, OPRD1, PEX11B, SFN, SLC41A3, PTCD1, IL36G, TCTA, GAST, ACVR2A, TSR2, PPAN, ATAD2, UBE2K, AATF, BRD3OS, TTC13, SNRPA, STAG1, C11orf68, P4HTM, PDGFD, TRAF4, PLD1, MAP3K1, AHSG, RNF128, SCLY, BTK, CA5B, DDB2, SUCLG2, RBM14, CXCL2, CSNK2A1, REXO2, UBAC1, SLC66A2, KATNIP, USP5, ELP3, MAPK4, POU4F3, HS3ST1, OBI1, RABAC1, STARD7, CSRNP2, ABHD18, AOC2, SLC68A1, PRKRA, RPN1, TPCN1, FAR2, P2RX4, F12
Column: mmc2.xlsx-S6-Unnamed_11

Genes (163): SLC30A10, RASL10A, CRCT1, ARL10, FAM229A, PBX4, PPARGC1B, TSPEAR, MMRN2, OCEL1, CCDC7, SNRNP48, NOS3, AKAIN1, KRT20, TMEM125, KIF15, POU3F3, CRB1, H1-3, RHOV, WNT2B, NPW, ISLR, VEPH1, AGRN, DAND5, NLGN4Y, MOBP, APBB2, HS3ST1, SKAP1, TRMT10B, UGT2B4, RIBC2, UNC5D, SNTG1, SLFN13, ZNF23, TMTC2, ARMH4, PPP6R2, PRRT3, GRB7, DLL1, GAL3ST4, ABHD8, PCDH7, MUC1, FRZB, VCF2, RBM46, CNOT12, SPZ1, ZNF823, HAO1, CLTRN, ZYG11A, ENOX2, ACKR5, KIF19, UQCC2, CYP4F3, FAM187B, ST7, COL18A1, ARL16, CSTL1, TLE5, MUC7, CATSPERB, LGR5, STIL, TMEM254, SUN3, HASPIN, OR11A1, CFAP46, MPG, HEPACAM2, KRT16, MYRFL, SPC25, FOXF2, SEMA3D, BBOX1, PREX1, ANKS6, RGS7BP, TP53I3, ELOVL3, PEBP4, GSDMB, GRTP1, KRT79, FBXL22, ACTL6B, NAP1L2, SHCBP1, DKK3, LY6G6C, EPHA3, PAGR1, OR2C3, OR10H1, PEX1, BAZ1B, GRHL3, SYCE2, ISOC2, AURKA, GPR85, PPL, NOL3, MYOCD, CLEC3B, GOPC, GGT6, POM121, BPHL, TUBAL3, FGFR2, LGR4, POU2AF3, TEX264, STAR, TNNC2, CDC6, BMP8B, HSD17B7, ZBTB7B, EMILIN1, PC, BPIFB4, GCGR, ASXL3, FAM3A, SPACA3, PNPO, IL9, ZNF439, CD22, KRT27, PAX4, DDN, PAN2, PNKP, TRIL, CALCOCO1, MYO3B, ATAD3C, LIN9, PAX9, MORN3, PARP10, IL33, KCNK9, SOX2, NUP62CL, DISP2, TLCD5, ZNF740, CCDC59
Column: mmc2.xlsx-S6-Unnamed_12

Genes (192): PCDHB13, ZNF157, GLRA1, MYO19, CR1, ELOVL6, ZC3H4, FAM124B, TNMD, ATP4A, KCNV2, MC4R, EFNB2, REN, HAS1, NOS2, CD8B, FEZ1, PTTG1, CALB1, ITGA2, KIF2C, EPB41, CARMIL1, PDE11A, KCNJ6, KNOP1, MYBPC2, NANS, SLC2A9, EEF1AKMT2, FGL1, LMAN2L, GTF3A, MORC1, OPRD1, LARS1, SPRING1, SCNN1B, PPP4R4, MYOM2, PMP2, CD93, CHRNA5, SLC16A10, REEP4, NREP, TRAM2, TRPV1, KRTAP1-3, CHAF1A, SH2D4A, TPM4, KIR2DL2, DNMT3B, SRP19, CTSC, CBFA2T3, TREML2, NEFH, FOXN2, MSTN, S100A7, ADARB2, ADGRE2, ITGB1BP2, NUCLEOLIN, TNPO3, TM4SF4, PEX26, TNFSF18, HMGN1, PXDN, PRUNE2, CPLANE2, MYO15A, PCBP3, IL33, PDLIM4, CXCL2, GNAI1, FANCC, GP6, MTMR11, NPTX2, CPPED1, LAMA1, MYL3, CES1, TFF2, OPTN, PKP3, TTC38, GRIA1, COQ7, NR1D2, ARHGEF10L, ADIPOQ, PODXL, PCDHB12, MICB, ITIH2, NUDT1, OVOL3, SELE, ZDHHC7, DCAF4, SPATA6, FOXF1, SOX12, RAD54L, KHDRBS2, TMOD2, VCAN, BEAN1, PCP4, IBSP, STK24, ZNF480, CHRNA6, KIF20B, AARSD1, IFI27, DNAAF5, CEACAM3, ABCB1, CCL2, YY2, PLPP2, GRM4, LRIG2, NDUFB8, GRM3, PSPN, MMP1, TSPYL5, HMHB1, CXCL8, RBPJL, FICD, CACNB2, CFAP68, MATN1, TAS2R3, MFAP3L, AAMDC, TAF15, NPHP4, PTPRH, PPP1R2C, PBX2, CCZ1, GFPT2, XYLB, SERPINB7, CA8, DACH1, CEBPD, INCENP, HECW1, GPR12, COL3A1, SLC27A5, TUSC2, TBC1D8B, SLC22A5, WNT3, HAVCR1, MAGEA8, CENPM, LDAF1, JPT1, ESRRG, EPHA3, STK16, DUS2, SLC5A5, UGT2B17, FSHR, SLC16A8, ITGB8, EIF2B5, OTUD3, ECHDC3, INSL6, MAPK8, TNPO1, GINS2, ZNF532, LTBP1, RAD51D, GFRA1
Column: mmc2.xlsx-S6-Unnamed_13

Genes (33): SCX, RFX4, MPI, PCYOX1, ZNF93, NECAP2, ARTN, TMEM70, STAR, BMP8B, CLUH, HBE1, SPICE1, COL6A3, TMSB4X, XRCC3, CAMK1G, GCK, RTL8B, MROH8, ING3, GDF1, BCAN, IGFBP1, ZNF320, PKP2, IFT70A, CASTOR1, EEF1AKMT1, G6PC1, EML2, AMY1B, OR11A1
Column: mmc2.xlsx-S6-Unnamed_14

Genes (174): HAUS4, PCDHB4, OCRL, DEPDC1B, FOXM1, PTGR1, OTOGL, CHMP4C, SEPTIN4, RORB, SYNJ1, GSTM5, CALM3, SLC16A3, KCNMA1, UFD1, CD63, ZNF229, ANLN, SLC16A4, TKT, L3MBTL4, NAV3, TRHDE, OR51B5, SEPHS2, FFAR3, TM9SF2, ARF5, GAPDH, RAB38, MELK, ARHGEF39, NCKAP1L, E2F8, NKAIN2, DIO1, CXCL6, PLAC8, PRTN3, PRKAG3, CDKN3, RNASEK, TTK, BTBD19, OIP5, NLRC4, SHCBP1, TBX19, MAP2K4, AGTRAP, MAGEC2, DIRAS3, KIF20A, BUB1, GPR82, RNF166, HRH4, ERO1A, HJURP, PLK4, KIF15, CDC20, ZNF619, CENPE, SSX1, RASGEF1B, VIM, SNAP91, SLC2A10, PLD1, TECTB, TMEM26, CEACAM21, ASPM, TK2, TMT1B, TYRP1, BCL2L14, BPI, SKA3, SH3RF1, GSTA3, MTFR2, RBM11, RGS13, PDGFC, SAMD9L, NKIRAS1, NDUFB9, GRIN3A, TMEM132D, TRIP13, BAD, KIF2C, CDC27, EPX, TRIQK, CEP55, HRH1, FAM110B, KIF14, H2BC12, HMMR, DHCR7, STAU2, LMBRD2, HTN1, SPAG5, PLEKHA2, KIF4A, C1orf226, NEDD4, FIG4, COL21A1, PEAK1, MEIS2, GNA14, ADAMTS3, FIGN, AIG1, ADGRE1, CLDN1, CFH, KIF27, RASGRF1, DDIAS, CDCA5, NCAPG, TNKS2, MSRB2, AURKA, TMEM107, ATP8B4, PRELID2, DTL, LMOD1, TK1, MKI67, HP, CDCA8, IFT20, MIPOL1, MYL6B, ESYT3, MFAP3, HBS1L, GINS1, PCOLCE2, CNTNAP4, LUM, UMODL1, SDHC, TOR1AIP2, ATP8B3, CENPF, TEDDM1, SQOR, G6PD, CIBAR1, TRIOBP, PPEF2, SLC16A14, KIF18B, SLC7A9, KRTAP4-1, TEX15, MND1, CYP2B6, MYO10, INTS6, FAM20A, ZBED11, FRK
Column: mmc2.xlsx-S6-Unnamed_15

Genes (195): ELAVL4, SLC5A9, ZFP14, ADAT2, TRIO, ADAMDEC1, GABRA1, PROZ, NETO1, SLC30A10, ETS2, ELOVL5, KCNMB4, WDR64, NWD2, PXDC1, PPP1R36, CCDC122, SCNN1B, KCNC3, UBE2QL1, XPNPEP2, TMEM52B, TINAG, GAREM2, GUCA2B, TMEM217, SERPINB11, MORN4, VNN2, SPDEF, PRDM16, NEUROG3, PAX1, CD9, ZNF276, TRPM5, DACH1, IL5, CFI, VTN, TGIF2LX, PAM, IQGAP1, RHBG, PLAAT3, BICD1, SP8, TMEM177, PTPRN2, TOMM34, IL20, POLR2F, NXPH2, C4orf17, TMEM269, AJUBA, CISH, RPL27A, PCYOX1L, SOWAHB, DUSP5, KLK7, ZFP92, CST8, COL4A6, MS4A18, S100A14, EXOSC1, MICALL1, SLC25A48, ZNF385C, NEU2, CAPN6, CRCT1, CASKIN1, TMEM71, SLC5A11, SOAT2, F7, IVNS1ABP, SUN2, MMP20, CNFN, FGF12, DFFA, SPATA3, SCNN1A, PNPLA3, ICOS, SYCP1, PRPH, CBLN2, H2AB2, ARHGAP39, MBOAT4, KDELR2, CHCHD4, SH3TC2, ERICH3, TREML1, POLR1B, BEST1, SLC34A3, TUBB4B, PROB1, HMGXB3, ATP1B3, KLF17, FNDC7, SUSD4, BLK, SNRPD3, DSC2, TSPAN8, VN1R5, OTP, PKHD1L1, DPPA5, TRANK1, RPS3A, KCNS2, NXPE4, NPTXR, CACNG5, SPINK8, EPCAM, HLA-B, HSD17B14, PAN3, HNF4G, TMPRSS3, RAB9B, GNRHR, OLFM4, TMEM163, MANSC1, BORCS5, GABRP, RHBDF2, EPHB1, DCLRE1B, LEF1, NXPE2, USP9Y, SAMD11, SLC15A2, FAM107A, ARRDC2, ATP1B1, OR11H4, KCNIP1, SLC22A12, SLC19A1, CFAP300, KCNK10, STK40, ZP2, TAGLN3, TMPRSS15, SGIP1, MYO1D, IL12A, LHFPL5, ACOT11, ARGLU1, NEUROD4, GALNT13, FN3KRP, PLXNA3, PHKG1, PRR32, ICAM5, LRRC3B, EHD3, HAO2, SYT4, AANAT, CPB2, LYPLAL1, DNAJC16, CHRNA6, TYR, PCDH10, SLC22A2, DZANK1, TERT, CDHR5, SDC1, MIER2, KHDC3L, CRB3, GALNT2, GDPD3, CSTF1
Column: mmc2.xlsx-S6-Unnamed_16

Genes (196): SLC30A3, ANGPT2, APBB2, KBTBD2, NKX2-8, ITPRID2, SYNE2, UGT2B11, TAF11, CAMSAP1, SERPINF1, BUB1, YBX3, LAMA5, TTK, GALNT2, CLIC4, ANXA5, ZCCHC14, APOBEC3B, CELSR3, PLXNB1, ASXL1, LY6G6C, CTF1, MPP2, JMJD6, MYEF2, TACC2, CEMIP, IFIT5, MAN1A2, ROCK1, CEACAM3, AASS, CLOCK, KIF14, HFE, PRR4, SPICE1, SEC14L1, WNT10B, TNFRSF17, KCNJ10, PRMT2IP, TSSK2, SVEP1, RP2, RPL39L, IL16, IQGAP2, ARID3A, COL9A2, ELF3, HOXC11, IL2, SCARB2, DNAAF9, CDC25C, SLC25A4, BCL9, AFF1, ROR1, DDAH2, GRM5, ZNF548, RAPGEF5, IL12B, MFGE8, VAPB, SOS2, CTSW, GTPBP10, ARFGAP3, NCAPD3, MTM1, FZD2, PTPRE, WASF1, SNAPC3, POU1F1, KNG1, H4C2, GNG12, GJB1, DLG3, SUN2, STAG1, PMM1, PIM1, EPHX2, PAK4, STK38, GPSM2, KCNA5, SPINK1, LPGAT1, GADD45A, ARHGAP11A, MYO16, BTAF1, SLC17A1, BCL2L1, GORASP1, MLXIP, STC2, TMEM187, ARHGAP19, ERI2, PDLIM7, NHERF1, RAD51AP1, EPS8, LGR5, TOM1L2, RIMS3, MAPK11, FOXF2, MAU2, PRTN3, CDKN2C, LITAF, DPYD, SMC4, TNK1, CTRC, DCTN3, ADAM23, PIK3R3, DIO2, TNFAIP1, C14orf132, MTMR6, SLC17A2, DMXL2, KRT86, KRT83, CREBL2, TTR, S1PR4, SMC2, SNPH, MYB, BRD1, SIM1, RDH16, CYP2A7, TMX4, FNBP1L, TMSB15A, TNP2, MPPED1, CDC27, ADH1C, IFNAR1, TNFRSF9, BARD1, SPRED2, PPP1R26, FBN2, KIF20B, CCNA1, NEK2, AFF3, SLC24A1, CD38, STAU2, CTSO, GAS7, CHEK2, PHTF2, MRPS14, CDKN2D, CILK1, SLC25A40, CENPA, ATP8A2, ZCCHC24, B3GALNT1, GUCY1B1, TNNI1, SGSH, CRX, GPRC5A, MRC2, KIF23, TYRP1, ENC1, ZEB2, REXO5, SERPINB8, P4HA2, ASL, VDR, CD5, PLA2G5
Column: mmc2.xlsx-S6-Unnamed_17

Genes (197): MSI2, PELP1, UAP1, TIMM8A, RPL26, DNAAF2, NUP155, POC1A, DHRS4, DCUN1D2, SIGIRR, MTHFD1, RBM48, CEP135, OSBP, NUDT1, WDR75, EIF3A, TMEM107, TMEM86A, BHLHE40, DUS3L, TLR1, ST8SIA6, EEF1AKMT1, PNPT1, EIF3I, ARK2C, SUCLG2, FKBP2, ZNF511, SH3TC1, ORC6, ZBTB48, PPFIA1, ZNF771, PKN1, ERCC6L, SEC11A, TRA2B, BSPRY, AARS1, SOX30, CHST14, DTNBP1, CALHM6, NBDY, RAD51AP1, RPLP2, RPS8, CCHCR1, ENTREP3, FXR1, ELF5, NAA40, ZFAND2A, GINS1, PSAT1, MRPL2, PRKAR2A, AP1AR, CPSF1, SRP72, SIRT1, CTSW, MRPL52, RFC4, ZNF326, MLKL, LAMB3, CPQ, TMEM129, GINS3, TBC1D9, P2RX4, TIGD2, HOXC10, NOL11, ZNF639, MOGS, TRIM27, HAT1, GPR180, MYL4, IFT57, KCNK6, ERAP1, SS18, GPAT4, BIK, AP4E1, PTPN22, CDC6, NOP56, RPL18A, DNA2, ERG28, LRRC40, FDX1, PTRHD1, AKIP1, TEKT1, SHMT2, RIMBP3C, REEP6, PIGA, ATP1B1, IL15RA, SYNGR1, DPY19L1, NRXN1, KCTD16, DYNLL2, SAAL1, GNPDA2, CCDC38, NEB, SEMA6C, DSCC1, ATP10A, CHD1, MS4A2, NIPAL2, LETMD1, SGO2, GGA2, POLR2C, NAF1, SLC7A1, HRG, MCM9, PRICKLE2, CENPH, BRCA1, ACD, PPFIA4, AARSD1, EPRS1, CKB, GSTA5, ACTL6A, FIGNL1, RPL10, SNX5, EIF3J, NUDT21, HCFC1, EEF1D, RPL28, BOLA3, SHH, BMS1, CSDC2, LMLN, TSHZ1, COQ2, MGARP, PRIM1, ANKMY2, DNAJC3, LAMC2, WDR76, CP, PRKCSH, LAS1L, ASB5, PANK4, TSSC4, RPS7, SRSF7, TFPI2, DTWD1, SMARCA5, BLVRA, LDLRAD3, NCOA7, COPS7A, POLR3K, PPP2R3A, SPOCK2, CUL5, WDR11, PDIK1L, POLK, LARP1, APOE, CEMIP, CCDC102A, RPL35, BRCA2, ZNF593, MAP3K20, RRP15, CCNF, HADH, FEN1, TRAK1
Column: mmc2.xlsx-S6-Unnamed_18

Genes (197): OR2S2, TNNI2, PLCG2, CFHR2, CLU, ZFAND4, FCER2, TYR, IMPDH2, SOFU1, TRUB2, TBX22, NEUROD4, USH2A, NETO1, SIRPB1, NSL1, RMDN3, FERD3L, CDK6, SLC27A2, OSCP1, CPED1, AK7, UROC1, SHH, SEMA3F, SLC9A2, BRCA1, NRIP2, KLHDC10, LHFPL4, ERCC6L, TMEM116, LGI1, RAB3A, ADCK1, PLPPR3, LRRC46, MDGA2, ABCA4, LHFPL5, NRCAM, BCAT1, COG8, PBK, SEMA3C, SNX7, PON1, LGALS7, MFSD6, IGSF1, ALCAM, PPP1R13L, IFT57, CA8, NXPH4, ATAD5, KIF2C, HOXB2, SLCO4A1, MRPS6, MXD3, PAK6, KNTC1, TIMM44, KCNN3, CEACAM20, SCRG1, MTG1, POLR1C, SMARCC1, SAMD11, DGLUCY, POLR3K, LMNTD1, TFAP2C, PRL, AGMAT, PREB, AIF1L, KCTD8, LMNB2, UNG, PFN2, NECTIN1, FBN2, PWP2, MCM10, SCG2, APEX1, ARHGAP11A, NOC4L, ADAM21, ERCC1, ITGAX, TRIP13, IGSF9, RNF26, GINS1, TSN, CLEC1A, KIF13A, PTCHD4, AEN, FHL1, CAPN12, NALF1, STARD8, YBX3, FAIM2, PPFIA3, CATSPERZ, IL36G, NELL1, COL17A1, B3GALT1, E2F7, NETO2, CFAP91, OR2C1, PSAT1, SLC39A3, USP54, DACH1, OSCAR, KCNMB2, AARS1, INSYN2A, FIGN, INHBE, IRF8, RNF144B, FAT4, TM7SF2, PARN, HOXA13, BPIFA3, MORN4, GAN, TLX2, RNF182, CHRDL2, PDGFA, GLIS2, FOXM1, GRIK2, NT5DC3, ALG8, NMUR1, PDK4, BNC2, LNX1, RFC1, SPC25, INCENP, CACNG8, IGF2BP1, NEK6, NUP133, ZNF572, CAMSAP2, MRPL44, MST1R, STMND1, ADAMTSL1, ELN, MATCAP2, WNT9B, HOXC13, ATP2B3, MRAP, E2F3, HMGN3, CMC2, SPAG4, VKORC1L1, NAF1, RPF2, TPMT, TRIB3, EFCAB6, AGBL5, VSTM2B, C1orf54, B4GALNT2, ADAM11, NSUN7, SRR, SAMD5, FCSK, SEPHS2, MAP3K9, SUN5, PAK3, GARIN1B, POU4F1
Column: mmc2.xlsx-S6-Unnamed_19

Paper: PMC11258657 (part 1 of 2)
